Paper: PMC3740179
Gene lists read by software from the paper's tables and supplementary files (Rummagene). Names were converted to human gene symbols, whatever the organism studied; row order is not kept.

Column: v1.xml-Table_1-CNV_primary_driver_s
Genes (7): CHRNA7 ELN GATA4 KANSL1 KCTD13 RAI1 TBX1
